Paper: PMC10613028 (part 1 of 2)
Source: Rummagene, which extracts columns of genes from supplementary tables. Genes are given as human symbols even where the study used another organism, and not in the table's order.

Column: Table4.xlsx-Supplementary_Table_S4-GeneSymbol
Caption: Click here for additional data file
Genes (91): CLEC3B, SCUBE2, COL11A2, PHEX, ALOX15, CHRD, DUOX2, ALOX5, BMP2K, CCL3, P2RX7, ZBTB16, BCL2, BCL2L11, CHRDL2, TFAP2A, RUNX1, TWIST1, ADAMTS7, SLC8A1, LTF, FAM20A, FERMT2, PKDCC, SMPD3, CITED1, NELL1, ODAM, PPARA, CTSK, GLI1, MSX2, ACTN3, BMP8B, BCOR, FGFR3, IL6ST, RORB, FGF4, LAMB1, IFITM5, BMP6, HDAC4, HAND2, TWSG1, BMP5, INHBA, PTH1R, AMTN, WNT3A, CEMP1, EGR2, FGF2, NKX2-3, TACR1, FGFR2, SBNO2, SOX2, FGF8, NOTCH1, ANO6, IGFBP5, SOX11, SP7, SUFU, TNFRSF11A, KREMEN1, ENPP1, CREB3L1, LIMD1, WNT7B, GPM6B, NOG, LHX8, DLX2, NR1I3, TMEM53, EGFR, CYP27B1, GLI2, SPP1, PHOSPHO1, AREG, AQP6, BCL11B, DSPP, AQP1, SHH, ADAMTS5, SFRP2, AXIN2

Column: Table5.xlsx-Supplementary_Table_S5-GeneSymbol
Caption: Click here for additional data file
Genes (71): SMPD3, CHRDL2, ENPP1, ACTN3, FBN2, CHRDL1, FZD9, RBMX, NOG, BCL2L11, AQP1, IL6ST, ZBTB16, RORB, CALCA, INHBA, TNFRSF11A, WNT7B, HDAC2, ANO6, KREMEN1, CYP27B1, GDF10, FGF8, BCL11B, GPM6B, BMP8B, LEP, LAMA5, TFAP2A, TWSG1, FGF4, IGFBP3, PTK2B, AXIN2, NELL1, FAT4, COMP, DUOX2, ODAM, NKX2-3, SLC24A4, HAND2, CITED1, GRP, SOX2, PKDCC, P2RX7, LHX8, RUNX1, PHEX, FGFR3, DSPP, RRBP1, CLEC3B, FERMT2, NOTCH1, LAMB1, RIPPLY2, BMP5, ZHX3, ADAMTS5, COL11A2, IGFBP5, WNT3A, SOX11, LIMD1, CSGALNACT1, BMP6, AREG, TWIST1

Column: Table3.xlsx-Supplementary_Table_S3-GeneSymbol
Caption: Click here for additional data file
Genes (343): CCR9, ANGPT2, ERC1, ZNF286A, IQCH, SHISA2, TESC, DLX5, CDH13, JPH4, RAB3IP, PPARGC1A, RTKN2, KALRN, ZNF415, KCNAB1, RGS5, SNX22, LRRC61, CTSV, OTOP1, DHRS2, ADCY1, MAP6, MARCHF11, CYP19A1, SNTG2, HTR5A, MEST, RASSF3, ADRA2B, RET, FMOD, FHAD1, CEP44, RCOR2, FAM162B, OR52B2, CELF3, APBB1IP, MAGEA10, FCHO1, ZNF439, ABLIM2, WDR93, P2RY10, ENPP1, GOLGA6L10, RTN1, RIIAD1, TDRD1, FAM163A, RFT1, ADGRG2, CHN1, WDR20, H2AJ, VEGFD, PLPPR5, DNAJC18, CNN1, FOXN4, PPP2R2B, GCM2, MUC6, AKT2, RGS4, CSAG1, PRSS2, KCNQ2, SMG5, CDKAL1, SATB1, TRIM67, HBG1, CIART, TMEM132C, JAK3, GUCY1A1, PRIM1, CDO1, MT1G, SPP1, SMIM8, SYNPO2, ULBP1, PTPRR, TCIM, CRYGD, SCNN1D, BCL11A, TYRP1, RIMS2, CARTPT, LINGO2, ASCL1, KRT5, PLP1, NELL2, ADAMTS6, CXCL14, STARD8, IGSF1, PEG10, STK32B, LIN28B, BAIAP2L1, EGFLAM, KCNG3, SBK1, FNDC5, KCNMB4, CD248, ENTREP1, PLAC1, TAF5L, TMEM130, STMN4, C2orf72, DEFB1, OR8J1, CPLX1, SLC35E3, DONSON, SORBS2, MPPED2, KCNK7, MECOM, RNF216, DPP6, TMEM151B, GRM8, NBEAL2, TEX35, RNF182, NMU, SLC35F1, SLITRK6, HOPX, SPIB, TMEM176B, SMCP, AGAP2, LYPD6, RGS9, MBP, KIAA0408, LAMA1, CLPSL1, LRATD1, ZAR1, LAMP5, SYN2, HPCA, OR5T1, PCDHB4, ABCA7, NFIA, TH, TRIM36, KIF5A, ADAMTS9, RAP2C, CLTRN, PCDH8, CACNG4, VGF, AIFM2, PRSS3, RAG1, ADRA2A, MYT1L, ACER2, TMEM35A, NRARP, HSD17B6, CNTNAP2, IGDCC3, CPLX3, LMO1, ZSCAN18, CALCR, GPR12, CYTH4, CYTL1, DAND5, CCNA1, CTNNA2, MTAP, OCIAD2, HPD, BAALC, NSG1, TMEM108, OR2M3, ADCYAP1, CLIP3, SPATA18, SOX7, IL13RA2, GREB1, ANKRD6, MAOA, CACNG7, NEUROD4, AQP1, ICA1, FLRT3, PADI6, C8B, NPHS1, INPP5F, ARHGEF25, ITM2A, CD8B, DIO1, UNC5C, GJB6, AMTN, MYT1, CSMD2, DENND3, NXF2, FCAR, TEX19, VIP, KCNT1, VWA5B2, IKZF1, LCN6, JAKMIP1, LRP4, EML4, FABP4, SPON1, SORBS1, TAC3, NUDT13, DPYSL5, MYOZ3, MAGEA1, TET1, TIMD4, SPDYE3, TMEM255A, AHI1, PAPOLB, PSG8, GALP, ZNF880, HS3ST2, CABYR, KRABD1, RPS6KA6, ADAM22, ST6GAL2, CHRNA3, TTBK1, EVPLL, TMEM17, TTI2, SPATS1, RGS16, TBC1D8B, OR2T33, KDM2B, G0S2, CCDC85A, KIF1A, SNAP25, CFAP58, ZBTB43, GREM2, MAGEA6, TPPP3, MAB21L1, SAPCD1, ARHGAP36, IFITM10, NEFM, PRICKLE3, TRIL, FREY1, CCDC160, EDA2R, SIDT1, TCOF1, BEND4, FRMD3, REEP6, PDE2A, SPRN, CYP27B1, FGFR2, BCHE, USHBP1, TLR4, CACNA2D2, MAGEA2B, SYTL4, TLN1, LGR5, GATM, MAGEA12, UBQLNL, COL6A6, MAPK4, SST, ZBED1, LHX8, CCL16, POPDC2, LPL, MTUS1, PLCXD3, PDE11A, GAP43, CUL3, PLCE1, GRIA4, KCNB1, SCTR, LRRC1, EGFL6, INSM2, PCDHB5, RD3, POU3F2, SPATA19, KLC2, CYP2S1, MYB, CDX2, CSAG2, ZMAT4, CSF2, SLC35D3, RGS7, UNC5CL, VAT1L, RUNDC3A, PLPP4, MDM2

Column: Table2.xlsx-Supplementary_Table_S2-GeneSymbol
Caption: Click here for additional data file
Genes (1913): PDE4DIP, CPNE6, CLTRN, MYH13, LMO3, GUCY1A1, SYT2, H2AC12, RAPGEF1, CRHBP, RXRG, CHRFAM7A, PRKAA2, OTULINL, STRA6, KCP, L3HYPDH, SMIM19, SNAP91, FAM47E, ZNF148, EGFLAM, ADGRG2, PMPCB, LAT2, PTPRR, SGSM2, C2orf72, TC2N, PRSS2, MTMR10, GSN, A2M, NAALADL1, MICAL3, CEP44, HMCN1, TNFRSF11A, NKX2-6, RLF, LRRC75A, RNF166, TSPAN7, ADAM33, DDX52, COCH, CEP162, LOC400499, CSF2, TTYH1, CALCRL, CLEC3B, ARHGEF6, RPS6KA6, SLC35D3, VLDLR, KITLG, RAD54B, OR4D2, ANGPTL1, IRS4, ZNF778, KRTAP2-2, CD8B, DOCK5, ZNF451, PABPC3, SRRM4, TEKTIP1, RBM33, LCTL, ST6GAL2, PTK2B, CKMT2, KCNMB1, MYH6, KRTAP19-2, DYNC1H1, ZNF728, NPSR1, DDX10, SLC5A3, COL4A1, SNRPE, NKX2-8, OR10H2, CCDC74B, NIPSNAP3B, FBXL19, IFI27, NR5A2, PAX2, CLCN1, PPIL4, ZNF282, RPL29, IFNAR2, RUNX1T1, SPATA19, ACSM3, PHF21B, RARRES2, SPSB4, RPS3A, ATXN3, MYADML2, CFDP1, PYGM, C2CD4B, TNFSF4, GLYAT, ABHD17A, HES1, BSX, SEMA3D, RGS16, SUSD4, YTHDF2, PAPPA, CCDC178, HRH1, ANKFN1, CDH23, RGS7, FBP1, LZTS1, CHRDL1, H4C3, LECT2, ADGRG1, TBC1D32, DCBLD2, ABLIM2, HIPK1, ROR1, PSTK, CYB5A, CCM2, FLG, TYRP1, CD209, OR2D3, ERCC6L2, TRIM23, TTC39A, THSD4, BRWD3, TM4SF5, DGKG, DPEP2, CT83, EGFL6, RIMS3, EDIL3, PDE4D, CCL7, RORB, H2BC9, RIMS2, RAD50, LTN1, MYNN, SYT4, F2RL1, CCDC15, FAM3D, EDRF1, SPATA46, TIMM8B, TMTC3, PDE11A, CCDC157, PARP11, MECOM, WASHC4, P2RY4, PCDHGB2, SORCS2, NPIPB3, PPTC7, FBXO31, OXTR, SYCE3, PHF20L1, RIC1, CHIA, GOLGA6L10, CLBA1, RUNX1, BAD, ZBTB6, SRP9, LY75, EPHX3, TLE1, RNF207, CAPN3, ELAVL4, CHST2, ZNF507, ZNF112, CNTFR, OR5T1, ERAP2, TGFA, FNDC5, ARHGAP6, UGGT1, ANKEF1, TRPC6, TPM1, NOG, ZNF572, SULT1C2, CNOT4, CHST1, SH3RF3, RBAK, FSCN2, PTPN18, ZNF615, SYTL1, BCL11A, SERTAD4, PRR13, ZNF460, ATP8A1, RNF216, PALM3, EWSR1, BEND3, NMRK1, ZNF816, F3, GALK1, GH1, PIN4, SLITRK6, TBXA2R, DNAI2, EVX2, TMEM54, SCN3B, OR2T12, ZNF711, RGS4, RHOH, EPB41, BTN3A2, GRP, SNX3, OXR1, ZFAT, TERF1, NCR1, SHC4, ATR, S100A8, CEP97, ITIH4, CEMIP, SOCS6, CBLB, CACNA1D, TNFRSF17, SLCO5A1, UTF1, CHGB, MRPL35, CCDC30, CPLANE1, AKR1C4, TBC1D3, LMLN, NLRP3, PDIK1L, KIRREL3, FLYWCH2, CHRNA7, CFAP58, MTMR14, RAB13, SUPV3L1, COMP, SESTD1, DNAH17, SEPTIN6, APC, BEX1, CACNA1C, GRID1, STC2, NUDCD1, DOCK2, UBE2E1, DPY19L3, LATS1, ELP1, CHD9, MAML2, ZNF718, DHFR, EIF3M, ZNF585B, LRRC26, BBS7, ICAM2, SMIM8, ICMT, DLX6, ADD2, DERL3, SREK1IP1, RAB17, ATF7IP, HAS2, H3C12, FERD3L, ZNF136, MALT1, APBB1IP, ZNF480, PTGIR, DHX34, HAUS7, MS4A14, EGLN3, IGFBP1, FRMD4A, PATJ, DMRT1, DLK1, NPHS2, ITGA1, CENPI, ACP7, ZNF367, PLAG1, PSG1, AZI2, LARP1B, TFPI2, CD274, NXPH4, EFEMP1, RBBP5, BPNT1, MTARC1, PPP1R1C, PROC, CCDC42, HIF3A, KGD4, ANKAR, NEO1, FGF17, XRCC3, IGSF9, C12orf42, SSTR1, SURF4, TSLIG2, HTR1B, FAM163A, NBEAL1, EXOC4, ATAD5, MAGOHB, EIF4B, KANSL1L, CFAP65, SECISBP2L, MADCAM1, KIFC1, CD4, LRATD1, WRAP53, CHCHD10, ZNF333, CXCL5, ITGB3, FMOD, USP15, ASIC4, UBASH3A, MROH7, CLCN2, TNNT2, CELF3, CSMD3, GKN2, COL11A2, PTMA, DKK2, CENPV, ZNF235, PLA2G12B, COL4A6, CARMIL1, RASAL2, WNT7A, EPHA5, SOD3, BOLA3, UACA, ULBP1, TSPY2, CSNK1A1L, ECPAS, UGT8, ZNF714, KALRN, SIGLEC11, SERPINA1, SYP, SIRPB1, ZNF268, ENHO, PLAAT2, DGUOK, SECTM1, SLC17A9, ATF6B, HMGN5, CACNA1S, ZFR, ARID5B, BICDL1, NKD2, SCRT2, SLF2, CHGA, KLHL27, ANO8, RBMX, TMEM102, MCF2L, LPP, DIS3L2, NR4A2, PTCD2, PHOSPHO2-KLHL23, GRXCR1, ZNF490, DRICH1, MPPED2, CCDC17, RREB1, CIMIP2A, RESF1, FXYD6, PRDM2, GABRB3, MKI67, RPL5, FZD3, LBX1, RXFP2, ZNF432, DUOX1, CDC42, EPHA7, NACA2, FAT1, SLC43A2, SULT1C3, TMEM231, TCP11L2, PCDHGB1, NRARP, PCDHA7, NEK1, CT47A11, NMNAT2, TNNT3, RLIG1, COL16A1, HS6ST3, BAALC, PTPRCAP, RB1CC1, ZNF780A, TUBAL3, SAXO6, PHEX, PSTPIP1, CAPZA2, CAPNS2, IL33, TWSG1, THRSP, RAPGEF2, AKT2, KRTAP21-2, MATN4, MUC5B, TAS2R43, INHBA, KCNT1, BEST2, RAPGEF3, ZNF214, HAUS3, GDE1, LRP11, MTUS1, LSMEM2, MT1G, JMJD6, CACNG7, H4C4, ARHGEF15, ZNF85, PLOD1, KLHDC9, DDC, CD248, HBS1L, G2E3, ZBTB38, APLN, FERRY3, GDF10, LDHAL6A, EML5, AQP1, RD3, SCNN1D, ZNF3, MZT2A, TCEAL2, TRPM8, RGS2, INA, HLA-B, CACNB2, CEP170, SLC24A4, GCM2, RUNDC3A, FILIP1, PAX6, PPP1R9A, TMEM81, PRUNE2, MAP7D3, BTC, KIF16B, COL4A3, CHI3L2, TH, KCNQ2, AKAP17A, SLC6A17, CEACAM20, VEGFA, ARHGAP5, RMND5A, USF2, CARF, IL17RD, COX7A1, ZNF484, SLC16A7, TMEM63C, ATP5F1E, C4B, CBLN1, H1-3, NSMCE1, WFDC12, PAPLN, CD40, ZBTB49, DOCK8, PECAM1, ARID4A, KCNMB3, PPM1A, MRAP2, TXK, KIF1A, STS, C17orf67, AREG, TGM1, MTAP, PRPH, WDR33, CHAF1A, H4C13, DPYD, SGCD, FTMT, SLC35A3, SMG5, FAM222A, RNF144A, SAMD9, RIPPLY2, ZNF141, ASCC3, ZNF267, TTC16, DDX31, TCEA1, ARL10, TMEM270, HAAO, POT1, TMED7-TICAM2, LAMP3, TRIQK, SULF1, SERPINB9, DPP10, WASF3, CAMKV, RAB3C, GTF2B, PTPRN2, PLEKHN1, KRT16, PNPLA8, ATXN2L, SOX6, MAG, SGIP1, GPR12, CBFA2T3, RLBP1, FKBP1B, BTD, VWA1, PCDHB4, IGFBP3, ZNF286A, ADGRG5, ASTN2, KRT73, FAM161B, RETN, ATG12, JKAMP, MAST1, MPZ, FAM111B, SNRPD3, GRAMD1C, ZMYM6, POFUT1, KMT5B, PHOX2B, PDK4, BLK, CLCC1, PSIP1, LCA5, LHX8, FAAH2, VPS50, CKAP2, EIF4ENIF1, OR2C1, MFSD6L, PARP4, FAM169A, PSG8, HCN2, ITGA4, HBB, ICAM5, PYCR2, GARIN1B, ATAD2B, NXT2, DHRS4, HMBOX1, UBE2I, DYNC1LI2, NRP2, ZMYM1, TRIM36, GIGYF1, FGFR3, HNF4A, FXYD3, ANKRD13C, CHST6, VSIG10L, ABCA6, CYP2S1, ABI3BP, CCZ1, RBM44, MMP1, LRFN2, PDCD1LG2, PRB1, ASRGL1, DOCK7, BTN2A1, BCL11B, GPC2, GDPD3, BDH2, NIPAL2, RCHY1, ZNF790, OLFM1, GATA3, KRTAP9-1, HK3, TNNI2, XRCC5, ELK4, SLC22A2, FAM184A, WDR76, ARHGAP23, ZNF700, SANBR, UBASH3B, PHOX2A, DRC10, PABPN1L, TAB3, MLANA, GPAT2, GPM6B, UMODL1, NKAPL, NPY, SUPT20HL2, ZNF407, AARD, ESYT3, ZCCHC7, ZNF254, KCNJ8, HOXC5, PLPPR5, LCORL, CXCL11, CRLF2, WTAP, KRT81, RCOR2, ODAM, BNIPL, RASSF8, COL9A1, OLFM3, KRTAP12-4, KRTAP5-11, RNASE13, BCL2L15, CHST13, TRIL, CYP4F12, MUC12, BIRC3, ZCRB1, UTRN, FAM204A, TNFRSF10D, IL17B, SPDYE5, NRN1, LACTBL1, SPON1, PDZD2, WNT7B, FAM135A, STK32B, MAK, TTC34, SNAP25, FEZF2, ACBD5, OR10G3, PTGS1, MGAT1, LARP4B, ZNF260, SMOC2, WDR20, SYT13, TMEM201, ZNF248, HMGA2, C12orf75, RTN1, ADAT2, ZNF658, VAX2, PLEKHH2, OR2T1, ACTBL2, PUS10, TIPE1, HNF4G, R3HCC1L, GRK2, RPS23, NKX1-1, SLC16A12, ZNF624, GLIPR1, ZNF311, C17orf58, ANAPC7, CCR10, VWA2, ISL1, TMEM87B, KANK3, POTEM, TIMD4, CTSC, CAPN10, INS, GCC2, TMEFF2, ZNF391, WNT3A, PIK3R2, CACNG2, NPPA, BBOF1, LCT, ANKRD35, DONSON, FAM185A, ZNF717, ALDH7A1, ALAS2, ELOVL6, ITPR1, ACTN3, CNTN1, ITGA5, SLFN5, NSG1, VKORC1, JADE2, NSA2, AQP4, ZNF736, XDH, DYRK1B, KRTAP5-2, ADISSP, CDC42SE1, ZSCAN30, DSP, CHRNA5, NPR3, RPL21, LCA5L, S100P, ZNF594, OR2D2, USP17L2, ATP1A3, LOXL4, C1orf21, C8orf58, GRK3, FGFR1, CCDC85A, SCGB2B2, GPC5, CACNA2D1, RAB32, TSPYL5, DEFB1, RAET1E, DRP2, KRTAP5-4, LRRC1, CDK17, ANP32A, DCX, PDS5B, CLEC4A, UBN2, NPAS1, BLID, SYCP2, KIR2DL5A, FGF7, ZBTB10, EVPLL, IGFBP5, GNG2, PFKFB2, GUCY1B1, SAMD9L, POLB, GADD45G, LHX6, LTK, CXCR3, FAM162B, SBNO1, LYPD6, ZNF180, ERG, GREB1, HDAC2, TRIM67, LCN6, ERO1B, TAFA5, THAP9, FAIM2, KCNH2, HYAL1, KANK4, PITPNC1, KIF3C, FBLL1, CHIC1, CXorf49B, ZFTA, LMO1, TBC1D8B, LUZP2, C17orf107, CAPN13, SLC38A6, NCS1, HBD, DOC2B, TBCD, STXBP6, KICS2, ADRA2B, SPEF2, DDR1, STARD8, ANKRD45, DTNA, TMEM47, CCL24, EDNRA, MYOZ3, RAB4A, TFPI, KAT6B, NFIA, MDN1, PKIG, NCF1, CIART, CBX3, SPC24, REC8, ZNF467, DEPP1, NSG2, NOTCH1, PCDH12, TRAF7, ZNF169, HNRNPAB, KCNV2, MME, LEP, EPHB3, IMPACT, CATSPER3, MRPS18C, GIN1, LCOR, INSYN2B, KIAA1217, MCM9, PDE2A, QRICH2, TLR4, MFN1, ATP5MF, OR2B11, HES7, DCLK1, CERS1, CDH18, SPRY3, GPR183, VCY, SORBS2, RORA, NAV3, MCAM, EIF5A2, ZFX, LCE5A, HSCB, SUV39H1, KLF4, TWIST1, RAB41, SCAI, ETV1, SHISA7, MAP9, TNFRSF1A, CRISPLD1, OGDHL, SLC6A15, ZNF320, STRN, PRICKLE2, INPP5F, OPRD1, SLC2A11, KLC2, GPNMB, SCG2, VGF, WRN, TRIM9, CWF19L2, SIDT1, HSPG2, NOC3L, COX5A, FGF3, CALCR, PLAAT5, TTC36, TPSG1, PPP1R2, SNRPA1, DIRAS3, IL17RB, NECTIN1, ERN1, STK33, NMU, PPIL2, IL7R, MAB21L1, BEX4, ABCA13, TPRX1, FNDC3A, ELMOD3, TLCD4, HAND2, PLOD2, GNG3, SLC2A14, AMZ1, ERVV-2, MYMK, ADGRB3, DENND1B, AHR, NCOA1, JAM3, ANKRD6, TNFRSF8, NHLRC4, SLF1, SCAMP5, LDHB, CTSS, GRIN2A, FAM217B, NUTM1, DUOX2, ADAMTSL1, SEC13, ART4, IGFN1, PGLYRP2, HNRNPA1L2, DNAAF2, TMEM71, MPP4, NEUROG3, ADRA1D, CETN3, PDCL2, CEACAM1, CLK3, COA4, MXD4, SLCO4C1, GJD3, ITM2B, ZNF646, OSBPL8, CHRNA3, SVOP, SMCHD1, COL4A2, JAKMIP1, PLEKHA6, PPIAL4A, AHI1, FAT4, DNAH5, SLC67A2, TCEAL7, SPDYE3, ZHX3, STXBP4, CFAP107, RASGRP2, CYTH1, CCL14, CISH, OR10W1, NDUFA6, NEFL, GAL, HNRNPLL, OCIAD2, GRM8, SLC6A13, DYNC2H1, GOLGA6L6, IKZF2, ADO, SLC22A4, SLAIN1, C18orf32, CYP3A43, OTUD7A, STMN4, MYO1G, BCL2L11, ZNF599, ARVCF, CDV3, SLC25A21, EPB41L3, SLC19A3, TRAF3, GAGE7, C18orf54, SCN3A, FBXL7, NELL1, CFAP96, FHAD1, FBN2, MEDAG, PDLIM3, CAPN7, SET, CALCA, SLC17A4, RP1L1, HSP90AB1, SYN2, NTM, GNLY, GIGYF2, ACP3, LINGO2, NYNRIN, HNRNPCL1, BAGE4, TYW5, CASZ1, ASB12, VIP, TOR1AIP2, POLR3C, CEP290, HAPLN4, PTAR1, ARHGAP11A, CNTN2, PTPRQ, PDIA2, TRIM71, TRMT10A, BEND5, RPS12, LXN, EREG, ADAMTS5, C8B, DAAM1, AGFG1, LRRC14, NANP, IFITM10, TMEM151B, PRSS50, GNAS, ZNF836, TLX2, NES, C21orf58, GLP2R, RNF152, GSG1, DENND3, PCDHB15, PPDPFL, ALPK1, CCDC186, GPR152, GAS2L2, PIK3C2A, FMO5, GJB4, HDAC11, CDKAL1, BMP5, BLOC1S3, PHKG1, HDAC9, UTS2B, TMEM108, RUFY2, CACNA2D2, CDH13, ISM1, ICA1, PGAM2, OPHN1, VGLL3, ZNF420, REEP6, SGO2, AJAP1, RALBP1, KLRF1, TAS1R3, HMX2, CCNT1, GZF1, SLC11A1, SF3B2, TENM1, DESI1, CACNG1, CCL1, KCNG3, SH3TC2, SEZ6, ZNF474, FBXO39, TEX35, BRWD1, TNNC1, FAAP20, MYH14, EFR3B, SHISA2, HES6, LDLRAD4, UFM1, KIAA0040, NUDT13, AXIN2, NOVA1, MYH11, FABP6, CHM, MPLKIP, APOL4, CDH22, GPR4, SLC35G1, FBF1, CP, GHRHR, TTBK1, C15orf62, TFAP2A, CIAPIN1, DUT, ALDOC, FGL2, RAI1, ARHGAP29, FOXJ1, SPECC1, LIPC, SLC1A2, TMEM129, FREM1, FREY1, SHC3, GNG4, PCSK1, KLF12, MYT1L, SMYD3, BTBD8, CINP, CNTN3, ASS1, CYP3A4, MMP10, TRAPPC2, RGS9, LRRC10B, RAB27B, ARHGEF28, PRSS3, PPFIBP1, DUOXA2, NEFM, LRRK2, ZFP82, CDC73, RASGRP3, POLR2F, PIP5K1A, PTGDS, CHD1, CHRNB2, ZNF705A, ADARB1, TSPO2, TMEM191C, DNAH9, ZBTB16, DPEP3, ANKS1B, LAMB1, PAPOLB, CLDN9, ZNF493, PYM1, ATP5MGL, DAND5, MALL, ASXL2, SLIRP, CRACR2B, LCE3B, VPS54, GRIK4, TDRD1, ZNF571, CACNG4, ZNF729, BCL7B, DDX6, DZANK1, C1orf162, INTS6, ZNF37A, ENPP1, SORBS1, IP6K3, TMEM154, GRIA4, PPP1R16B, MYOF, POPDC2, C1QTNF4, SRRM3, MAPT, REM1, AP3B2, ANKRD26, TOGARAM2, TAOK1, IDH2, HDX, SLA2, SFTPB, NR4A1, H2AC21, HBEGF, FRK, C16orf86, THSD7A, NPR1, ZNF566, B3GAT1, NDRG3, FCHSD1, ECM2, FUNDC2, NUDT11, PKDCC, ERICH6, TMEM131, OR51E2, VCPIP1, SPTLC3, PRB4, RTL9, RPL27A, MIER3, TCIM, H3C6, CD36, ANKRD36, TCAF1, MRPL32, PIK3IP1, BEND6, KDM2B, LGR5, DPYSL5, FERMT3, VSX1, RDH11, SETD3, HBA2, PRDM5, TPM3, SOX11, MON2, ARAP2, ASB5, ZBTB1, MAB21L2, RPL17, SSX2IP, CD300A, KRTAP3-3, ZNF197, GOLGB1, E2F3, CYP27B1, COL14A1, IFIT2, CALHM5, GK, SLC22A7, PHYHIP, SLC1A7, ZNF770, ZNF530, ADAMTS6, ALPG, SRP19, MEX3D, AFG2A, SNX22, SHD, TRUB2, BMP8B, KRIT1, TUT1, ZKSCAN8, CLEC2B, TNXB, GABRB1, NELFA, PRSS36, TRIM15, H3C11, CAV2, CPLX3, RET, MARCHF11, QPRT, KIF20B, EFHC1, FBXO32, PLPPR3, ORC4, RSPO3, NFU1, KRT14, RPGRIP1L, CIT, MAP2, ZNF567, GABRP, CDKN2A, RIMBP2, ZNF215, NELL2, CTNS, ZNF569, H2AC6, BMF, PLCXD3, C1QA, SLC27A3, PRKCE, H2AC14, MUC2, GABRG2, CHN1, TRIP11, RABEPK, BLZF1, RPN2, DBH, SLC47A2, LCN9, PARP10, POSTN, STOX1, KREMEN1, TCP1, ABCA8, FERMT2, ZCCHC12, SNURF, TTC9B, ANK3, N4BP2L2, EVI2B, GABBR2, PROSER3, CCDC88B, CFAP46, FBXW2, RRBP1, ZNF7, TMSB4X, CPEB2, RNASET2, BANK1, KRR1, STK17A, TRIM10, ATRX, PSMG4, H4C2, ZFY, ISYNA1, ENDOV, GLIS2, FZD9, SYNPO2, GRIA3, ZNF165, STMN2, UBAP2L, GNAT1, COL4A4, DNAJC6, RBM15, SLITRK4, GLYATL1, FAM177B, SPRR1A, JAK3, USP53, CELA3B, PKP4, SOX7, ADRA1A, LAMP5, PSG5, TP73, FAM163B, CKMT1A, ECT2L, ZC3H15, CXCL14, ALDH1A1, MAL2, GPR15LG, HNRNPA1, NRL, PHYHIPL, QKI, SLC9A3, TGIF1, TULP1, CCDC81, RBM20, GLYCTK, FAM171B, NXPH1, CCDC88C, GYG2, ALDH1L2, PGAM4, ARFGEF3, SLAIN2, KIAA1328, TTI2, LIPE, MDFI, CCNYL1, SLC10A4, ZNF25, FGF8, CEND1, CITED1, IL11, LRP1B, KIDINS220, CPLX1, SLC30A6, ARID2, SH3TC1, PRRG3, P2RX7, SATB1, EGF, HMMR, DACH1, MORN3, IGFALS, KRABD5, IFNE, HRK, H2AC8, IL7, SHROOM2, DUSP26, NKAIN4, ST18, ASCL1, DYNLT2B, ZNF684, BMP6, STIL, ILDR1, JSRP1, CD33, TOR4A, EEF1A1, TAS2R4, GDAP1L1, RARA, MED7, C4orf17, ITPR2, PEDS1, SEL1L, CLDN16, LRRC61, RASSF3, ATP7B, IL18RAP, PRRT4, LGI4, LINGO1, ARGLU1, SMN2, TMEM132B, GJB6, HUS1B, ADAMTS9, ME3, VASH2, ARHGAP33, EFHB, SETBP1, FGFBP2, BAIAP2L1, CAPS2, CTNND2, JAKMIP2, EPHA8, SHC2, LAMB2, SPSB2, PRRX1, GTPBP10, LRRD1, ATP6V0D2, SMURF1, CYTL1, LAMA5, POMK, SBK1, RTKN2, MOB1B, WNT2, FRMD3, ZNF275, TNFRSF19, SEC61A2, CKLF, ZNF641, AHCTF1, PSME1, KIAA1671, FAM186B, LRRC39, PSG3, CCDC69, DNAH7, OSTM1, PADI6, KLHL11, ADAM22, ZNF300, POU3F3, IDO1, TRIM3, PHACTR4, RSPH9, CAV3, FN1, SAXO2, TENM2, ATCAY, NOSTRIN, INSM2, AMBP, ABCA3, PLA2R1, MT3, ITGA10, DSPP, DAB1, KIF5C, ANXA3, TAF7L, CLDN6, NDUFAF8, CRABP1, NLRC3, CFAP70, XPA, GAP43, RBAK-RBAKDN, ZNF518A, ZBED1, KLK10, PRDM1, TET2, LIMD1, SOX2, KPNA5, GRIK3, GPATCH4, ANKRD17, BPIFB2, BBS1, CXCL8, OTUD6B, IL24, SYNE1, ANO6, ZNF28, SPATA21, CEP83, ZNF551, SLFNL1, RELN, ANKRD42, FEZ2, SLC26A4, PRB3, CTNNA2, DMRTA1, SLC4A1, FXYD2, REP15, ADGRL4, ATP1A2, CRMP1, UBA6, LIME1, TLCD3B, PPP1R26, SNRPC, MAN1A2, ADAM8, TPT1, SPIB, SMCP, SCN9A, RAP1GAP, ADORA3, TMSB15A, CIDEB, RAB23, CCDC137, GGT6, CHTOP, YJEFN3, CRYBB1, SERINC5, TRPM6, ADIPOQ, CHL1, SLC17A3, DENND4C, HELT, SMPD3, CHST8, PVALB, ZNF319, OR4D10, MOG, KRTAP19-5, DRC7, DPH6, RIPK4, SENP7, ZSCAN12, GREM2, UNC93A, ANKRD33B, SUGP2, PTX4, C5orf46, RBP1, PLEKHG4B, FGF4, HHIPL1, PDE9A, MYORG, TFAP2B, PPP1R12B, ARSJ, PA2G4, LYPD1, CSGALNACT1, GARIN5B, DPP6, NEFH, RGS5, SCAND3, RPSA, KDM6B, LMBRD2, SUPT7L, TMEM145, JPH4, DENND4A, TMEM259, GAN, ZNF879, IL6ST, H2BC17, SNRPN, SENP6, SRSF11, VSTM2A, CATSPER1, OSCAR, MYCN, RIIAD1, TNR, PRDM15, LIN28B, PLEC, MCM8, MIA3, CA2, PSMD5, MYO15B, MRI1, CLEC1A, NBEA, CYFIP2, KIAA0408, ZDBF2, A1BG, ZNF121, PCNX1, KIF5A, SLC7A14, KBTBD3, GABRD, SULT4A1, LMTK2, BTBD19, NFE2L2, CCDC121, RASGRF2, CLN8, RNFT2, SMIM5, VWA5B2, NXPH3, CHRDL2, GATM, DMBT1, MTCP1, MAP4, IL36R, PRR18, MAP6, OXNAD1, VCX2, ARHGAP42, VPS13C, SH3PXD2A, NEURL1, ZC2HC1A, NDRG4, MXRA5, AK9, NKX2-3, TUBB2B, NNAT, UNC13D, RPL26, GPR19, MFSD8, PLCB4, CYTH4, TFDP3, FNIP1, SCN8A, TK2, SYNGAP1, LRRN3, SFTPA2, POLR3G, SULT1A2, OGDH, SEMA6D
